Paper: PMC6904657
Source: Rummagene, which extracts columns of genes from supplementary tables. Genes are given as human symbols even where the study used another organism, and not in the table's order.

Column: OS-11-1187-s001.xlsx-A_B-Gene_name; OS-11-1187.nxml--Gene_name
Caption: Table S1 The differentially expressed ubiquitinated sites and proteins in ubiquitylome of postmenopausal osteoporosis patients and healthy postmenopausal women  Click here for additional data file
Genes (91): AHCY, AHSG, ALAD, ALDOA, ANK1, APCS, APOA1, APOA2, APOC2, APOC3, APOE, ATP2B4, ATXN3, BIRC6, BLVRB, BPGM, BROX, C1R, C4A, CA1, CA2, CALM1, CAT, CLTC, CUL5, DCAF6, DCUN1D1, DDB1, EIF2S1, EPB41, EPB42, FGA, FGB, FGG, GAPDH, GC, GMIP, GSE1, HBA1, HBD, KCNN4, MDH1, MOBP, NEDD8, OTULIN, PNP, PON1, PPP2CA, PPP2R1A, PRDX2, PSMA1, PSMA4, PSMA5, PSMA7, PSMB1, PSMB3, PSMB4, PSMB7, RAC2, RAD23A, RAD23B, SELENBP1, SERPINA1, SERPINA5, SGTA, SLC2A1, SOD1, SPTA1, SPTB, STOM, TGM2, TMOD1, TPP2, TUBA1C, TUBB4B, TXN, UBA1, UBA52, UBAC1, UBE2L3, UBE2N, UBE2O, UBR4, UBXN1, USP5, VCP, XK, YWHAE, YWHAH, YWHAQ, YWHAZ
